Paper: PMC13762409
Source: Rummagene, which extracts columns of genes from supplementary tables. Genes are given as human symbols even where the study used another organism, and not in the table's order.

Column: v1.xml-Table_1-Substrates
Genes (34): AKT1 BAP1 CD274 CYB5R3 DDRGK1 EMD ENO1 HSPA5 IFT88 KEAP1 KIAA0753 MAVS MCM5 MRE11 MT1M NLRP3 NONO P4HB PARP1 PAXIP1 PHLDA3 PLAC8 PRMT5 RNF20 RPL10 RPL26 RPN1 SLC7A11 SREBF1 STAT3 SYVN1 TSC22D3 VCP YAP1
